Paper: PMC9679335
Gene lists read by software from the paper's tables and supplementary files (Rummagene). Names were converted to human gene symbols, whatever the organism studied; row order is not kept.

Column: LSA-2022-01665_SdataF5.xls-Figure_5-Figure_5A
Genes (5): ACOX1, CD36, FAS, SCD, SREBF2

Column: LSA-2022-01665_SdataF4.xls-Figure_4-Unnamed_1
Genes (13): ABCG1, ACOX1, CD36, CIDEC, CYP7A1, FABP1, FASN, HMGCR, PLIN2, SCD, SLC27A1, SREBF1, UCP2

Column: LSA-2022-01665_SdataF4.xls-Figure_4-Unnamed_9
Genes (12): ACOX1, CD36, CIDEC, CYP7A1, FABP1, FASN, HMGCR, PLIN2, SCD, SLC27A1, SREBF1, UCP2

Column: LSA-2022-01665_SdataF2.xls-Figure_2-Unnamed_11
Genes (7): ACOX1, CD36, FASN, HMGCR, SLC27A1, SREBF1, UCP2
